Source: Rummagene, which extracts columns of genes from supplementary tables. Genes are given as human symbols even where the study used another organism, and not in the table's order.

Genes (55): MT1A, CLEC4D, FOSL1, S100A8, SLC16A6, EMP1, S100A9, SLC16A3, ALOX5AP, TFRC, DEGS1, NFE2, LIF, S100A12, TNFAIP6, GTSF1, OSM, ADGRG3, COXFA4L3, S100A6, CLEC4G, BCL2A1, MEDAG, KIF5C, TREML2, CXCL8, ADM, GPRC5A, COXFA4L2, PADI4, PROK2, CXCR1, FCN1, S100A11, SPRN, RGL4, FPR2, TNFRSF10C, PTGS2, METRNL, SELL, NCF1, PTPN7, MCEMP1, DNAJA4, BIRC3, SLC2A3, TFPI2, HES4, PLAUR, TREM1, WFDC2, CXCR2, HSPA6, FPR1
Column: hc9-8-e0330-s001.xlsx-Sheet1-TABLE_S1

Genes (21): ENPP2, NLGN4Y, TBL1Y, PUDP, TMSB4Y, KDM6A, EIF1AY, PZP, DDX3Y, EIF1AX, UTY, KDM5D, ARSD, ZFX, VWCE, USP9Y, ZFY, TFRC, STS, RPS4Y1, GYG2
Column: hc9-8-e0330-s005.xlsx-Modules_from_Table_4-Histone_demethylation_module

Genes (74): CD300A, AIF1, PLEKHO1, IGSF6, IMPDH1, VIM, DOK2, CD52, HCST, COTL1, TMSB10, CLIC1, CMTM3, RHOG, TGFB1, LIMD2, EBI3, FCER1G, GMFG, BTK, LY96, GPSM3, RGS19, ADAP2, SLC26A1, HAVCR2, LGALS3, CFP, TYROBP, NKG7, CD59, CASP1, C1orf162, ICAM2, GNA15, CNRIP1, FXYD5, AGTRAP, BLVRA, FOLR2, SH3BGRL3, METTL9, ARRB2, SPI1, UCP2, ADGRE1, FABP3, C1QB, LILRB4, MARCO, TUBA1A, C1QA, S100A11, C1QC, S100A6, MS4A4A, S100A4, CD180, PPT1, LGALS9, CD48, ARHGDIB, PLAC8, CLEC2B, SH2B2, CMTM7, EMP3, LST1, NPL, GPR137B, CYBA, SIGLEC9, TMSB4X, CCND3
Column: hc9-8-e0330-s005.xlsx-Modules_from_Table_4-Leukocyte_module

Genes (58): NCAPG, CDCA8, PRC1, HJURP, UHRF1, CDCA2, BUB1B, CKAP2L, CCNA2, PBK, E2F8, ASPM, NEK2, RAD54L, HMMR, DIAPH3, KIF2C, CDK1, PTTG1, GTSE1, DLGAP5, FOXM1, PKMYT1, ZWINT, CDC20, KIF4A, DEPDC1, MKI67, KIF18B, CENPE, IQGAP3, TYMS, UBE2C, SKA3, TOP2A, CDT1, TTK, E2F2, ANLN, CDC25C, TROAP, CLSPN, E2F7, ASF1B, CDCA5, NDC80, NCAPH, STMN1, MYBL2, CENPM, RRM2, KIF20A, MELK, BUB1, KIF23, NUSAP1, CENPF, FAM111B
Column: hc9-8-e0330-s005.xlsx-Modules_from_Table_4-Cell_cycle_module

Genes (44): BTG2, RHOB, KLF2, CD83, FOSB, PPP1R15A, FOS, IER2, NFKBIZ, OSM, KLF4, SPATA2, CXCL3, HES1, EREG, DUSP1, ZFP36, CITED2, CCL4, NFIL3, JUN, PMAIP1, SLC25A25, NR4A2, GATA6, GADD45B, EGR2, ID2, EGR1, ATF3, DUSP2, TNFSF9, JUNB, CSRNP1, RNF122, CCL3, NR4A1, GDF15, ZFP36L1, HBEGF, EGR3, TCIM, OTUD1, ANKRD37
Column: hc9-8-e0330-s005.xlsx-Modules_from_Table_4-Cellular_response_to_stimulus_module

Genes (230): FHIP2A, ECPAS, EFR3A, CASK, MYCBP2, NCOA2, AGL, ATP6V1A, IREB2, PRKAR2A, PPIP5K2, PDPK1, ADGRL2, WWC2, KLF12, CAND1, RIC1, ZNF318, PCMTD1, ALCAM, GLG1, BRPF3, ALS2, DSP, TMTC3, LMBRD2, CDC50A, ADGRG6, LATS1, ARHGAP35, BLTP3B, UBR3, EFCAB14, TASOR, LPP, CNOT1, RAD21, VPS13D, TMEM106B, MED13, ZNF148, USF3, SETD7, TAOK1, LNPK, SLC2A13, NBR1, RSF1, TBC1D5, SMG1, CLCN3, APC, BAZ1B, CLOCK, GTF2I, ZMYND11, ZHX1, ZBTB44, GTF2A1, AKAP11, CYP20A1, NUCKS1, LRBA, USP13, UBE4A, DPY19L4, CLCN4, KIF1B, UBXN7, PIK3C2A, PIKFYVE, ANO6, EEA1, CDK14, RNF128, AGPS, GPR107, ANKRD50, DENND4C, ZBTB41, BROX, RALGPS2, SYNJ2BP, RMND5A, RDX, CUL4B, ZNF106, MAN1A1, KIF13B, DIAPH2, SLC4A4, OSBPL8, TMEM192, MEGF9, TULP4, PIK3CA, PIGN, NF1, SUZ12, USP34, PPARA, FRRS1, ITCH, RICTOR, NIPBL, FNDC3A, UBR2, ITPR2, CDC42BPA, SNRNP48, PTPN11, LRRC58, CPNE3, TAB3, LGR4, RC3H2, PTAR1, MKLN1, NCKAP1, HIPK2, ELK4, DNAJC13, SMARCA2, FBXL17, TRAK2, SECISBP2L, HECTD1, MIER3, FEM1B, NEK7, SGPL1, EPS15, DCUN1D1, QSER1, KIDINS220, ARFGEF2, LYRM7, AKAP9, SLC35D1, SLC39A9, FAM168A, SLC35A3, EXOC5, KAT2B, PUM2, WASL, STRN, ASH1L, MED13L, TBL1XR1, XRN1, FOXN3, GABPA, ATE1, MAN1A2, AVL9, PURA, ROCK1, TLK1, USP24, SMIM14, STAG2, CEP350, MIGA1, NHLRC2, AGO1, PALS1, IQSEC1, CHD9, IGF2R, TRIP12, TMEM245, GXYLT1, ASXL2, TRRAP, PDS5A, ATP11C, TMEM170B, MIB1, UBR5, GARRE1, CD2AP, DCAF7, FN1, KDM5A, HUWE1, ACAP2, CERT1, DICER1, PHF3, TRAPPC11, WASHC4, UHMK1, ARFGEF1, LIN54, PANK3, WDR7, SPAST, MAP3K2, TRIP11, WNK1, DOCK9, PTPRK, PRKCA, CUL5, UFL1, DDI2, FAM120A, APOB, PRRG4, A1CF, BIRC6, SBNO1, UTP14C, ERBIN, ZFYVE9, FAM8A1, IQGAP2, KIF3B, ACADSB, ATRX, TRAPPC8, RO60, ATP7B, DENND5B, ZBED6, IPO8, ITPRID2, CDH2, GNE
Column: hc9-8-e0330-s005.xlsx-Modules_from_Table_4-Catabolic_process_module

Genes (218): REPS1, PCYT2, BBOX1, GRHPR, ADH5, MICU1, CBR4, ABRACL, NAT1, SLC2A4RG, CYP4A11, DDC, SELENBP1, NAT2, TMEM82, PFKFB1, APOC3, GSTZ1, HJV, RNLS, HAAO, CYP4F2, SORD, AZGP1, SEC14L2, SH3RF2, RBP4, AKR1D1, HAO2, USH2A, KLKB1, ADI1, CFAP68, MME, LRRC75B, FTCD, CCDC150, TTR, IDNK, PCTP, CTNNBIP1, PRDX6, ATP6V0E2, ECHS1, GJB1, PRODH2, HMGN3, TP53I13, CAT, TMEM37, CYP39A1, GRAMD1C, OTC, ACADL, SEMA4G, ALDH9A1, HMGCS2, AGXT, ACSM5, HNMT, VSNL1, CASP6, SCRN2, ADH4, TPMT, TCP10L, DCXR, TMEM139, PXMP2, ABHD15, SLC10A1, GCDH, RBP5, DBP, TDO2, RAB26, NUDT6, CMBL, PPP1R1C, RIDA, ASB13, UROC1, NR1I2, TTC36, ASPDH, FYN, EHHADH, UPB1, HOGA1, HMGCL, GLYCTK, DHRS1, BKGD, SCP2, FAXDC2, CTSF, ETNK2, SLC27A5, CRYL1, SUOX, LGI1, KDF1, DAO, PGRMC1, DHFR, ATP5IF1, TM7SF3, AFM, SLC6A13, FOLH1, FMO3, ACAA1, ALDH8A1, TMPRSS6, SLC23A1, AMACR, ACOX2, EPHX2, PCCB, GPT, TNFSF10, CARMIL3, SELENOP, CALML4, PHYHD1, TM6SF2, PBLD, PIPOX, BPHL, ALDH1A1, NIT1, GSTA1, SLC38A3, PCK2, TMEM254, FBXO7, RTN4, GBA3, HORMAD2, ACSM2B, GSTK1, DMGDH, AADAT, HADH, CES3, HIBADH, FUOM, SLC22A1, NIT2, KLHDC9, SMARCD2, HAGH, PHYH, CYP3A43, SLC25A1, BTD, OCEL1, PTMS, FAM13A, PEX11G, GPR153, ALAD, KLC4, HAO1, AMT, HOMER2, BDH1, CA14, ADH1C, PDLIM2, GGACT, ACSM3, ART4, DCAF11, CYP2C9, SERPIND1, GNMT, LHPP, CYP2A6, SARDH, MAN1C1, ALDH7A1, ORAI3, BNIP3, DHRS4, ALDH2, CLTRN, NIPSNAP3A, SUGCT, ADH6, HSD17B6, THRSP, GLYAT, ABCG8, GLYATL1, ECI2, PROC, DGLUCY, SLC39A5, MPND, NR1I3, CYP2C8, TMEM100, PEX19, AQP11, SERPINC1, BHMT, DPYS, PECR, SUSD3, FAM149A, ALDOB, CST3, TST, GIPC2, NT5DC1, BDH2, MAOB
Column: hc9-8-e0330-s005.xlsx-Modules_from_Table_4-Organic_acid_metabolic_process_module

Genes (91): P4HB, RPN1, DNAJC3, PDIA4, TMED9, EPRS1, SSR1, OSBP, MTDH, GORASP2, HM13, TMEM214, SCFD1, PLPP5, SEC63, STT3A, LRRC59, PREB, WFS1, ERP44, ARF4, SLC4A2, GALNT2, CALR, ARCN1, CPN1, USO1, FGA, LRG1, DNAJB11, TSLIG3A, MCFD2, TMED2, NUCB2, XPOT, AARS1, HSPA5, COPG1, KDELR2, ALG2, PDIA6, RTKN, PTPN3, SRPRB, CCDC149, SLC1A4, CKAP4, SPCS3, GMPPB, SEC23B, SEC24D, FICD, COPA, SND1, SSR3, IGSF9, PDIA3, NUS1, COPB2, SLC39A7, FGG, SRPRA, SEC61A1, BHLHA15, CYB561, DPAGT1, FGB, HYOU1, SEC16A, GFPT1, SURF4, CALU, HSP90B1, SPRYD3, STT3B, TMED10, GMPPA, NCLN, UFM1, AP3D1, GOLGA3, DNAJC10, SLC33A1, SEC31A, CANX, ARL1, RPN2, PLOD3, HDLBP, SCARB1, TRAM1
Column: hc9-8-e0330-s005.xlsx-Modules_from_Table_4-Endoplasmic_reticulum_module

Genes (201): ARHGAP4, ADAM8, PTPN7, FGD3, SLC11A1, PIK3R5, CRISP3, SASH3, WAS, ADGRE3, VSIR, SYTL3, LSP1, ARHGAP9, TRAF3IP3, NCF1, CSF3R, PEAK3, S100A8, C16orf54, MMP8, NFE2, MNDA, CYTIP, LILRB3, PRAM1, CDKN2D, TREM1, XPO6, ADCY7, CA4, CELF2, TBC1D10C, KCNJ15, NCF2, VCAN, LPAR2, VNN2, PLCB2, FCGR3B, S100A12, PROK2, HCLS1, MX2, PREX1, LILRB2, LILRA5, PLXNC1, RGS18, HK3, FGR, ENTPD1, MKNK1, SEMA4D, GPR160, SLC16A3, QPCT, ADGRG3, MICAL1, GBP5, PTAFR, S1PR4, MSL3, SIGLEC14, RAB31, NLRP12, TMEM154, GMIP, HCK, BIN2, DOK3, MMP9, PSTPIP1, TBXAS1, HMGB2, DOCK8, MMP25, PRKCD, C19orf38, GAPT, CCDC88B, LIPN, JAML, FCAR, NLRC4, PTPRE, TNFRSF10C, IL1R2, ORAI2, IL18R1, FERMT3, STK17B, SYK, THEMIS2, S100A9, GLIPR1, SLC25A37, CORO1A, WIPF1, ALOX5AP, INPP5D, CD37, IQGAP1, ARHGAP30, CR1, IRAK3, RIPOR2, P2RX1, CLEC5A, SELPLG, TLR2, AGAP2, GCA, RASGRP4, SLA, SYTL1, PARVG, ALOX5, FPR1, GPR141, FMNL1, PADI4, APOBEC3A, MYO1F, MCEMP1, PIK3CD, PILRA, SSH2, GLIPR2, UNC13D, FPR2, RGL4, ITGB2, ZBP1, SRGN, RAC2, ZDHHC18, PTPRC, ARHGAP25, LYZ, CXCR1, PADI2, LAT2, RASAL3, LMTK1, TMEM71, FCN1, ARHGAP45, CLEC4D, JAK3, SELL, CAPG, LCP1, SLCO3A1, IL18RAP, FLI1, LRRC25, MCTP2, CLEC4E, PRKCB, FYB1, CD177, CEACAM3, NFAM1, G6PD, WDFY4, DOCK2, TNFSF13B, NCF4, PTPN6, LAPTM5, GJB6, SNX20, CMTM2, C3AR1, CD7, ITGAM, ANXA3, MOB3A, CTSS, TNFAIP6, IKZF1, TREML2, CD53, ACAP1, ITGAX, PGLYRP1, PLBD1, SIRPB1, CST7, CSF2RB, CXCR2, EMB, IL2RG, NIBAN1, VAV1, EVI2B, RASSF2, PRDM8, MGAM, BASP1
Column: hc9-8-e0330-s005.xlsx-Modules_from_Table_4-Neutrophil_activation_module

Genes (452): CCL3L1, HMGA1, DUSP4, TSC22D2, PTX3, BCL3, MMP19, ACTRT3, FOXC1, USP2, FGF19, CD83, RETREG1, TNFRSF10D, TMEM217, DHDH, MIDEAS, TACSTD2, DUSP8, NAPSA, OSR1, ZNF878, PPRC1, MB21D2, TMEM88, CKS2, CBARP, PLAUR, SLC20A1, TNFAIP8, PNRC1, ASTL, ADAM19, UPP1, GADD45B, ALOXE3, SERTAD1, FAM110C, IFFO2, KDM6B, GPR183, PFKFB3, G0S2, PMAIP1, CXCL5, CCL4, SERPINH1, ITPKC, C5orf52, NR4A3, IRAK2, MAP1LC3B2, TIFA, MAFF, PDLIM4, PRSS22, RRAD, ADAMTS9, GNA13, RNF122, RGCC, REM2, FLNC, KLF10, RNF19A, CXCL1, CFAP210, KRT19, NOCT, ZFP36L2, KCNE4, CRISPLD2, NAMPT, LRRC8B, TENT5A, NFKBIZ, IER5, H3-3B, PPP1R15B, NFKB2, TDRD6, ZNF460, RAB7B, GEM, ACHE, KCNH1, RALGDS, STC2, SFN, CCN1, MLF1, TAC1, TP53INP2, CCL2, BIRC3, FAM43B, GDF15, TNFRSF10B, FCAMR, ARID5B, PHLDA2, EEIG1, IPO4, CILP2, EHD4, USP36, IFNG, SALL2, FAM43A, MSC, EGR3, BTG3, FOSB, TNFRSF9, THBS1, TIPARP, TSPYL2, ELL, TP53BP2, MELTF, BAG3, SPSB1, FSTL3, GRAMD4, ZBTB43, INHBB, SLCO4A1, FA2H, KCNK1, HAPLN3, ICAM5, FHL2, MBOAT4, TRAF4, TRIM15, DUSP6, TPPP3, NCR3LG1, NFKBIA, EGR1, CCDC177, ZFP14, SERPINA3, REL, IL10, NR1D1, COQ10B, UBC, BTBD19, SLC19A2, C11orf91, TM4SF1, PALM2AKAP2, FLRT3, ZFP36, C11orf96, CREM, GFPT2, IL1B, GPR4, LRRC32, INAVA, B3GNT5, ATF3, HBEGF, F3, ANKRD33B, SRSF12, GBP1, EMP1, STC1, FRMD6, RND3, IL33R, RIN1, JUN, SERPINB9, ZNF165, CDKN1A, KRT7, TMPRSS2, CSRNP1, MAP2K3, GCNT4, RPRD1B, FOXK2, FOS, HCAR3, NR4A1, PLEKHB2, TLE3, GPCPD1, MYADM, C2CD4B, HSPB1, C6orf132, RBM24, H2AC7, CCL20, FJX1, RASL11A, FEM1C, RIPK4, ADRB2, ARL14, CCL8, ATG9B, ARG2, UGCG, DUSP2, PDGFA, APOLD1, CCL3, IL1RN, IL4I1, YBX3, ZNF367, SERPINB8, SOCS1, RASD1, PIGA, KLHL21, RGS16, DEPP1, SGMS2, SPRY2, PTGS2, CGAS, ADAMTS1, TMEM171, HAND2, HSPA6, BMP2, SOCS3, GPAT3, SPIC, TGFB3, CLDN4, BHLHE41, PER2, CH25H, BTG2, PLK2, EGR2, H3C4, COXFA4L3, ICAM1, GAL, GIMAP7, SPOCD1, ETS2, IER2, MAB21L3, ZC3H12A, SOX4, MUC13, NEURL3, HDC, MSX1, IL24, IFI30, NFIL3, RIPK2, IER5L, ELL2, PPP1R15A, MAMSTR, PLK3, TUBB6, WNT9A, ADRA1D, RELL1, GPRIN3, ITPRIP, MAK, BHLHE40, HAS3, BDKRB2, B4GALT5, TNFRSF12A, WEE1, KRT80, KLHL15, PIM1, MCL1, JUNB, ZNF491, MAP1LC3B, EGR4, PPARD, ZBTB21, AREG, SERPINE1, CSF3, ARHGEF5, C2CD4A, ELF3, HSPH1, EPHA2, DCSTAMP, LDLR, PDLIM3, IRF4, KLF2, ATP1B3, CRIP1, KLF5, KLF4, FILIP1L, CX3CL1, SLC7A1, DNAJA4, GAREM1, TLNRD1, CCNL1, RUNX1, IRF8, BEX2, BCL6B, SOX17, CCDC9, SLC38A2, NOLC1, SPATA6L, LETM2, RELB, KIAA0040, NUAK2, FOSL2, AEN, SMOX, STK17A, ZNF287, NRIP3, BATF3, LAMC2, TSLP, GCNT3, MTHFD2, EREG, ANKRD18A, SLAMF1, CCRL2, C3orf52, MID1IP1, HIVEP2, TTC22, TSC22D1, PELI1, FOSL1, RRP12, DNAJB1, OLR1, SOX8, NOD2, NOP58, SPRED3, LIF, CD300E, ADM, F2RL3, CALCA, DUOXA2, DKK1, SLC25A34, ETV7, ADORA3, HES4, CHAC1, MYBPH, ARRDC4, SOD2, TGIF1, ARC, ICAM4, DNAJC27, MIDN, MAFK, DDX21, TRPV6, NABP1, RND1, SOCS2, GPR3, HAS2, DYRK3, IL32, RFX2, ARL5B, AKAP12, SDC4, CIMAP1C, MATN4, SOX7, ADAMTS4, TNFAIP3, SH2D5, HSPB8, ANKRD33, BMAL2, YPEL2, MT2A, GJA1, MAP3K14, THAP2, IER3, WNT7B, CCL4L2, CD274, C6orf141, DNAJB4, STX11, SNAI1, KLF6, MAP3K8, NOS3, CDC37L1, ZNF469, MYC, FAM167A, FRMD4B, PIM3, TRIB1, RCAN1, ANKRD37, JUND, ODC1, SEMA6B, CXCL3, TNIP3, PRR7, PLAU, NPTX2, NR4A2, ACKR3, PNPLA5, EIF4A1, TEAD4, TNFSF9, PHLDA1, INPP5J, NCOA7, IRF1, DUSP5, ZNF331, SPHK1, IFRD1, ITGB8, HSPA4L, CHORDC1, CCDC71L, CLCF1
Column: hc9-8-e0330-s003.xlsx-Sheet1-Table_S3

Genes (124): CYP27B1, KBTBD8, EYS, MCAM, URB2, ZSWIM6, CTSG, TLCD3A, DUOX1, CDH6, INAFM1, HBB, ITGA2, RAB3B, WT1, SLC34A2, PANX1, CEMIP, INKA1, CXCL10, LONRF1, ST6GALNAC4, IRF2BPL, RANGAP1, FAM222A, PFKP, ACTL10, KIF14, HSP90AA1, ARHGAP23, DNLZ, HS3ST1, KRT18, SCHIP1, TXNIP, SPTBN5, NXT1, HIVEP1, CRACDL, HSPE1, CTAG2, PPFIA4, SLITRK3, EPPK1, POLR1G, MNMIP1, AHNAK2, ANKRD1, FHDC1, TUFT1, CEMIP2, HSP90AB1, KCNJ10, STK40, ENKUR, HSPD1, HOMER1, SHISAL1, SIM1, ZFAND2A, CRYAB, ALAS2, FIGNL2, LOXL4, RBBP8, SLFNL1, WWC1, CXCR1, KLHL29, SYN1, SRF, INHBA, BEND3, TNFRSF10C, LYPD1, SLCO5A1, OMG, NFE2, ALAS1, CAPN8, GJB3, CA13, H2BC18, FCGR3B, MALL, RHCG, GPR85, PHOSPHO1, NPC1, PLOD2, LONRF2, HBD, CD3G, TNC, GPR34, CDC42EP1, RHOF, ZBP1, SINHCAF, F2RL1, TNFRSF10A, P2RY13, SLC35E4, COL15A1, KPNA7, KCNE3, CXCR2, MAB21L2, MS4A4E, KCNK15, NOS2, OR2A7, SOWAHC, SLC2A5, HIF1A, PLEKHN1, PIP5KL1, PODXL, SNX32, PAPPA, IL36R, MDFI, EDN2, USP12
Column: hc9-8-e0330-s003.xlsx-Sheet1-Unnamed_1

Genes (241): LIME1, MMP3, VMP1, C14orf132, VTCN1, ASCL2, CEBPD, MT1X, SLC16A6, CBX4, ISG20, PNLDC1, DUSP1, PRAMEF2, MMP10, GRHL1, TPPP, TICAM1, ZNF175, MT1E, KLF11, ZFAND5, MUC5B, DLC1, PRF1, NFATC2, RBM38, B3GNT7, ADGRG1, EPS8L3, SKIDA1, HILPDA, PGM2, CYB561D1, CLEC4E, PROK2, CMTM4, WFDC2, ZNF366, SLC6A20, TREML2, DUOX2, ANKRD53, FAM107A, NFKBID, GPRC5A, CXCL2, PTGER2, NFATC1, PROB1, GJB6, GJC1, PNP, CHIT1, ARL4D, RYBP, VCAN, BCL2A1, PHACTR1, OASL, ID2, ZNF345, ZNF594, PTPRE, TFPI2, FCAR, ARHGEF37, BATF, TREM1, RAB30, FUT1, NFKBIE, PTGER4, ANXA1, HCAR2, LIPN, IL6, SLC22A4, BNIPL, MSS51, DUSP10, KCNN4, SGK1, SLC2A3, PRDM1, DNAAF1, CHI3L1, FAM3D, NKIRAS1, GPR84, UNC119B, ANGPTL4, CD69, RNF19B, ST6GAL2, GZMB, ATP10B, TMEM163, LYPD5, CCDC141, ADGRE3, JRK, FPR2, MT1H, APOBEC3A, SNAPC1, ADGRG3, MT1A, SLC25A25, FFAR2, SLC7A5, ZNF519, NRG1, CD300LB, SDS, AGR2, CCL7, TCIM, MUC1, H1-4, METRNL, SERPINB2, ZNF93, CHSY1, PDE4B, GADD45G, SPINT1, RHOB, HELB, XIRP1, TNFSF15, IL15RA, POF1B, GNLY, PPP1R3G, VPS37B, MT1G, PCK1, ITGAX, TNFAIP6, SBK3, MMP1, IL18RAP, ANGPTL8, TNFRSF1B, CD68, ZFP36L1, EPS8L1, PRKCG, SEMA3F, ALOX5AP, SIK1, IL12RB2, EFNB2, WNT11, CCDC30, GDPD3, RHOU, C5AR1, C9orf72, SLC44A4, GIPR, IGFBP1, CDC42EP2, MEDAG, PPARGC1A, PADI4, AVPI1, CXCL8, EPCAM, MMP9, NDEL1, CDC7, TAMALIN, GLA, TMEM71, MT1F, CLEC4D, SBNO2, KLHL6, HAS1, SAMSN1, IGIP, PMEPA1, CCNH, RGS2, FBXO5, FGFBP2, NLRP3, ZKSCAN4, ELOVL7, BLTP2, PRMT2IP, MACC1, ZNF780A, THBD, CTH, FCN1, DCUN1D3, HES1, GPR37L1, S1PR5, CREB5, OSM, SNX15, SERPINB1, SLC28A3, CD55, EVA1C, CCL18, GADD45A, MXD1, RELT, DDIT3, TNFAIP2, RUBCNL, ALPK3, PTGES, CHRNA10, NAP1L3, ULBP2, FPR1, SYTL3, NTNG2, ARL4C, GVQW3, CRTAM, MT1M, PLEK, P2RX6, SLC30A3, SYT13, TNFRSF13C, GPR132, MREG, FAM110D, LIMK2, CITED2, ZNF626, FOXQ1, NKX3-1
Column: hc9-8-e0330-s003.xlsx-Sheet1-Unnamed_2

Paper: PMC10786592
